Paper: PMC10763439
Source: Rummagene, which extracts columns of genes from supplementary tables. Genes are given as human symbols even where the study used another organism, and not in the table's order.

Column: 12885_2023_11757_MOESM1_ESM.xlsx-Table_S1-Unnamed_2
Caption: genes with a score > 0.15, resulting in the inclusion of 403 PRGs (Table **S1**)  Supplementary Material 1
Genes (350): CGAS, BTK, GSDMB, IL27, H2AB1, UCP1, H3C6, IL36G, BAX, LYST, HKDC1, H4C16, APOE, SCAF11, H3C1, CARD8, TCEA3, MDM2, CHMP4B, ELANE, CNR1, NAIP, H2BC4, IL32, SUZ12, MMP1, CASP8, NLRP7, DHX9, GLMN, METTL3, CHMP2B, ULK1, NDUFA13, TET2, H2BC1, IL1RN, H2BC13, EGFR, PAK2, TRAF6, TREM2, BSG, UBE2D2, POLA2, H2BC9, ASIC1, BIRC3, BNIP3, KIF23, PCSK9, IL18BP, GSK3B, BST2, FPR2, PRMT5, USF2, TUBB6, NLRP3, IL13RA2, BAK1, CASP9, TREM1, NR1H2, VPS28, CHMP6, HSP90AA1, NEDD4, CHMP1A, SLC30A7, IKZF1, GSDMD, TLR3, TRIM31, PIF1, CRTAC1, HTRA1, SDHB, CHMP7, HMGB1, POLA1, CAMP, DRD2, MKI67, EPHA2, H2AJ, PKM, TLR8, MALT1, H2BC11, H2AC14, DUOX1, H2AC4, ERP44, GBP5, GSDME, PTPN11, TFG, MEFV, CDC37, NLRC4, AHSA1, NLRP9, H4C12, SESN2, POP1, PYCARD, CHMP4C, H2AX, H4C11, CASP5, PRF1, IL18, ADORA2A, H2AC7, LY96, TP53, VPS4B, GSDMC, H3C13, CAPN1, TRPM2, PRKN, ATG7, DPP8, CTSV, CASP1, H2AC20, ADORA2B, H3C10, UBE2D3, TFAM, NINJ1, H4C5, EEF2K, TRIM24, RIPK3, GBP1, TP63, IRF1, CD14, H3C8, SETD7, STXBP2, MRE11, H2AZ1, H2AC19, TNF, ACE2, CD274, IL1A, TRIM25, PECAM1, H2BC26, CYCS, YWHAE, H4C15, EZH2, TNFSF13B, P2RX7, RAB5A, HUWE1, VCAM1, ELAVL1, H2AC18, GJA1, RIPK1, CHI3L1, IFI16, MUC20, RBBP4, NCR1, MELK, IL1B, H2BC7, SERPINB1, NOS2, HSF1, CITED2, NEK7, IRF3, H2BC12, H2BC3, NLRP1, BIRC2, IKBKE, AGER, USP8, H4C3, PRTN3, ANXA1, ICAM1, VTN, GSDMA, H4C6, H3C7, H4C4, ETS1, EED, H3C2, MLKL, APOL1, H2BC17, DNMT3A, H2AC8, SIGLEC14, STAT3, IRF2, PKN2, BCL2, BHLHE40, H3C12, TLR9, APIP, ABL1, DNMT1, GZMA, CHMP3, ATF6, UTS2, LOC102724334, DDX3X, H4C9, VDR, VIM, MST1, ALK, E2F4, PDCD6IP, BRD4, ADORA3, MAP3K7, STING1, H3C14, CHMP2A, MPEG1, FNDC5, RNF103-CHMP3, FOXP3, IFIH1, MYD88, NOS1, LRPPRC, CHMP4A, H2AC6, METTL14, H4C13, CEP55, H4C14, CSNK1A1, NLRX1, USP24, TRIM21, ADORA1, GPER1, ZBP1, BHLHE41, NLRP6, JUN, STK4, STXBP3, PRIM1, H3-3A, SMIM1, SEZ6L2, OSM, PRDM1, IL36B, NFKB1, CASP4, DPEP1, BRCC3, YWHAZ, ORMDL3, PTGS2, ZNF532, FADD, PYDC2, H2BC5, H2BC14, H3C4, HDAC6, SLC16A4, H2AZ2, SQSTM1, H2BC10, PGF, PPARG, NLRP13, CXCL8, USP47, H3C11, ZDHHC1, H4C2, SEC22B, GZMB, GSTO1, CEBPB, PTEN, H2BC8, CASP6, PRIM2, CTSG, RBBP7, NFS1, TSLP, DNMT3B, FMR1, BECN1, CHRFAM7A, CASP3, H4C8, PANX1, IRAK3, H3C3, H2BC15, CLEC5A, H4C1, TXNIP, AIM2, H2BC21, TRAF3, NFE2L2, IL13, HSP90AB1, TFAP2A, H3C15, SUGT1, H3-3B, AKT1, TLR2, ANO6, APAF1, ANXA2, DPP9, SNIP1, PARP1, ATG3, MAPK14, UBR2, CPTP, SIRT1, ATP6AP1, H2BC6, FGF21, CDK9, IRGM, FNDC4, MIB1, FOXO3
